Gene lists read by software from the paper's tables and supplementary files (Rummagene). Names were converted to human gene symbols, whatever the organism studied; row order is not kept.

Genes (5): AFG2A, DDX21, GAPDH, MFF, PKM
Column: nihms-1641518.nxml--Antigen
Caption: carcinogenesis revealed by immune-screening cDNA libraries followed by autoantigen microarray analysis, are included in **Table 1**  Panel of nDNA-encoded mitochondrial proteins recognized as autoantigens that may be involved in breast carcinogenesisDDX21GAPDHPKM2GSTP1–1SPATA5MFFncRNA PINK1-AS/DDOST

Paper: PMC7894625
